Paper: PMC8406832
Gene lists read by software from the paper's tables and supplementary files (Rummagene). Names were converted to human gene symbols, whatever the organism studied; row order is not kept.

Column: 12885_2021_8724_MOESM1_ESM.docx-0-Antibody
Caption: haematoxylin and eosin staining. The primary antibodies for IHC are listed in Supplemental Table **1**  Additional file 1: Supplemental Table 1. Antibodies used in the present study. Supplemental Table 2. Mucinous immunophenotypic classification in the present stud. Supplemental Table 3. First-line chemotherapy regimens used in 74 patients with mSBA. Supplemental Table 4. Univariate and multivariate analyses of immunohistochemical expression, mucinous immunophenotypes, and chemotherapy for prolonging OS in patients with mDJA. Supplemental Table 5. Comparison of clinicopathological characteristics and immunohistochemical expression of mDJA patients with high and low VEGF-A expression
Genes (9): MLH1, MME, MSH2, MSH6, MUC2, MUC5AC, MUC6, PMS2, TP53
